Paper: PMC6567577
Gene lists read by software from the paper's tables and supplementary files (Rummagene). Names were converted to human gene symbols, whatever the organism studied; row order is not kept.

Column: 12967_2019_Article_1950.nxml--Variable
Caption: positively correlated with most of the studied cytokines, including IL-1RA, IL-4, IL-6, IL-7, IL-8, IL-1**2**  Correlation between blood platelet count and serum cytokine levelsPearson rIL-1RAIL-4IL-6IL-7IL-8IL-9IL-12IFNγCXCL10CCL2CCL4CCL11PDGF
Genes (8): CCL11, CCL2, CCL4, CXCL10, IL4, IL6, IL7, IL9
